Source: Rummagene, which extracts columns of genes from supplementary tables. Genes are given as human symbols even where the study used another organism, and not in the table's order.

Genes (57): ABCB7, ADAMTS3, AFF1, AHNAK, ALDH5A1, ARHGAP26, ARL17B, ATXN1, BOLL, CARTPT, CD5, CDH13, CELF1, CHD6, CNNM2, CNTN6, CTBP2, CTNNA3, DDB1, DEFB129, ENTPD7, EPB41L1, FAM153A, FAM9C, GAREM2, ITPR3, KCNN3, KDM4B, LAMP1, LEF1, LHFPL4, MACROD2, MORC2, NARF, NR2C2, PDE4DIP, PDE7B, PIP5K1C, PLA2G6, POTEB, PPARD, PRKN, PRPH, PTPRB, RALGAPA2, RBFOX1, RGS3, RIMS1, SDK1, SGPP2, SGSM1, SYT1, TMC2, TOX, TUG1, VENTX, ZIM3
Column: 12885_2016_2569_MOESM6_ESM.xlsx-candidate_genes_Table_S3-Table_S3_Candidate_genes_of_TUG1_4C-sequencing; 12885_2016_2569_MOESM6_ESM.xlsx-gene_fragments_Table_S4-Table_S4_Gene_fragments_of_TUG1_4C-sequencing

Genes (8): BOLL, CELF1, CTBP2, FAM153A, MORC2, PLA2G6, SGSM1, TUG1
Column: 12885_2016_2569_MOESM6_ESM.xlsx-gene_enzyme_site_Table_S5-Table_S5_Hind_III_and_CviQI_digest_sites_were_proximal_to_the_5_and_3_end_of_the_region

Paper: PMC4971684
